Paper: PMC9640553
Source: Rummagene, which extracts columns of genes from supplementary tables. Genes are given as human symbols even where the study used another organism, and not in the table's order.

Column: 41467_2022_34205_MOESM8_ESM.xlsx-Figure_S2-Unnamed_13; 41467_2022_34205_MOESM8_ESM.xlsx-Figure_S2-Unnamed_25; 41467_2022_34205_MOESM8_ESM.xlsx-Figure_S2-Unnamed_34
Genes (6): UQCRC2 SDHB TOMM20 LRPPRC TOMM40 MT-CO1
